Paper: PMC6972723
Source: Rummagene, which extracts columns of genes from supplementary tables. Genes are given as human symbols even where the study used another organism, and not in the table's order.

Column: 41598_2020_Article_57512.nxml--Protein_Interaction
Caption: of the CRL4CRBN complex, resulting in ubiquitination and degradation of transcription factors (TFs) Ikaros (IKZF**1**)  Literature main findings for CRL4CRBN-thalidomide interaction and induced protein effectAGO2GSCD147MCT1CLC1DDA1IKZF1IKZF3TAB2TRAF6MEIS2AMPKA1PSMB4RABGEF1TP63SALL4
Genes (13): AGO2, BSG, CLCN1, DDA1, IKZF1, IKZF3, MEIS2, PSMB4, RABGEF1, SALL4, TAB2, TP63, TRAF6
